Paper: PMC10080750
Source: Rummagene, which extracts columns of genes from supplementary tables. Genes are given as human symbols even where the study used another organism, and not in the table's order.

Column: 12864_2023_9235_MOESM1_ESM.xlsx-Table-S2-Unnamed_3
Caption: (ncbi.nlm.nih.gov), resulting in a dataset of 171 cattle (Fig. 1A, Additional file 1: Table **S1**)  Additional file 1
Genes (851): FMN2, YBX1, EXOSC6, HSPG2, ABCC12, MMRN1, CAVIN3, CRACR2A, FBN2, HCLS1, NCAM2, CATSPERB, CTH, STIM2, ITGB8, PTPRT, IZUMO1R, RTN1, MAGI3, LRRC40, DKK1, TRNAU1AP, ORC6, SPNS2, FNDC3B, ARAP2, ALOX5, NAPB, DSC1, CNTNAP3, NBN, DAB1, FHIP1B, C4BPB, DPYD, CHCHD3, PMP22, CDH13, FGF12, HDGFL1, NPY, LMO7, DCHS2, DOCK2, STAG1, NEDD4, FAM135B, PHYHD1, C4BPA, RORA, MBD4, MED13L, CTNNA3, CTTNBP2, MEX3B, IFT122, PPA2, RAB3GAP1, ENPP2, ESM1, ANTXR2, VPS13B, GPR75, STMN3, TMEM260, STX7, RO60, ARFGEF1, CDH22, ZNF853, ZFYVE9, KCNA4, KDM5B, PEX5L, PTK2, NPY1R, RNF135, LRP1B, DHCR24, ROR1, CPA5, CLIC5, ZDHHC13, RAB11A, WFS1, FAM170A, LPIN2, ASIC2, CSMD2, DCLK2, FAM81A, FHL2, MCAT, LRBA, TMEM131L, CASP1, RUFY1, EIPR1, CDCA7L, FLVCR1, PPIP5K2, TMCC3, LRRC8A, CADM2, SLC39A11, COBL, SLC38A2, GPC6, CRCT1, TBC1D14, GAMT, RPL3, OR5M9, OIT3, MAN2A2, PARP8, WDR70, KHSRP, TEKT1, LARP1, NCOA2, ACOXL, CATSPER2, BAD, CSNK2A1, MEF2A, FANCF, AKT3, HOOK1, TMEM222, RAB6A, MCM9, CASP4, MAP4K5, KRT36, ZDHHC8, LTBP2, BMP3, NALCN, ZKSCAN4, GZF1, ZNF266, ELF1, GRM1, TMCO1, CCDC34, SEMA3E, ATP2A3, NCOA3, LBP, PDIA3, OR52W1, TMCO4, PAPOLA, QTMAN, CPA4, FAM20B, SMARCA2, SHROOM3, SMYD3, MORN2, GRM8, CD93, CCDC102B, RSPO2, IMMP2L, PCDH7, SIN3A, TJP3, NME7, CUL5, TLN1, KCNMB4, CARD11, FSIP2, CYBRD1, NUTM1, MCU, DMXL2, ADAMTS2, FBXL17, AKAP17A, SLC30A7, LRP4, ISG20, FEZ2, SAXO2, PCYOX1L, WNK2, TRPV3, ANO3, ZNF142, DOCK4, CPED1, WDR76, LRRC15, PHF2, CELF4, AEN, MITF, PSME4, TRPC4, TGM7, COP1, GSTA1, ITGBL1, GAB2, TDO2, RTP4, CENPP, CCDC25, SKAP1, SRGAP1, RGS20, PLXNA2, SLCO3A1, CHRNB3, OR56A1, WNT7B, SMTNL2, SLC8B1, ADGRB3, RGMA, UCHL5, LRRC2, ASTN2, OR52B2, NOX4, CLVS1, PJA2, USP13, PHKB, SMAP1, CC2D1A, PPP2R2C, DNAH8, CDH20, PSMD14, ASB7, PHF21A, IDO2, NAXD, OR8B12, SPON1, ANO6, CSRNP3, TLK2, PMVK, ELOVL6, CREB3, ZNF75A, CREG2, TRPC7, TMEM176B, ZCCHC24, ZNRF3, ARL4A, MTNR1B, EFCAB11, PIGK, SMYD1, POLE4, ORC1, CFAP91, FES, SLC10A7, SRSF11, FAM174C, TGM5, AP3B1, CRIPTO, POLB, CTNND1, SLC9B1, NTN4, EGFR, ZNF311, DET1, SV2C, MROH2B, OTOP1, RNF216, CSH2, CDK14, LRRC8D, ABAT, CEP295, RNF186, MTFMT, BCS1L, AGBL1, EXOC4, ELMO1, FRMD5, SDHAF4, EVC, NFIA, PPP3CA, AGMO, ACSL1, MDGA2, IRF6, INTS13, FBXO15, PIWIL2, LHFPL3, ABCF1, RCSD1, ARID1B, MYC, MACIR, BEND5, CUX1, TNPO3, VCAM1, OR8K5, ZNF557, LARGE1, CCDC66, PLCH1, LARGE2, RSRC1, CEMIP2, MED12L, AGO4, CAV2, SPESP1, RGR, KIAA0825, PTPRZ1, OR52N4, UBR4, SHC3, SCAPER, PRKAA2, CXCR6, KCNQ1, RNF169, RPSA, DLG2, RYR2, GRID1, SH3GL2, TM2D3, CEP128, PUS1, CFHR5, HSD17B1, TSTD2, LYRM9, STX18, TMEM114, RC3H1, TOM1, AIG1, STX19, ZC3H11A, PIP5K1C, NXPH2, MAP3K7, MEGF11, PCNX2, OXR1, CISH, IL20, PALS2, CWF19L2, LRRC7, UVRAG, RASAL2, P2RY12, BCR, SMURF1, CITED4, CACNG3, CDH8, MRPL4, SSBP3, ARSJ, PBXIP1, CTPS1, SEZ6, CACNA2D1, B3GNT7, HSD17B11, RMDN2, BBS4, TRIM16, SERINC5, DGKI, RAPGEF5, VTI1A, GGT6, SENP7, ARID3A, FOXN3, CTNND2, KCNK4, ZFHX4, AMOTL1, LMCD1, NMUR1, SLC39A14, SATB2, PADI6, ABO, CACNA2D3, PTPRR, ZBTB7C, SLC6A20, SHC1, ZDHHC14, EFL1, CRMP1, ERBIN, MYO1D, LEMD3, SCN1A, TMEM87A, ZKSCAN8, ABHD5, FARP1, OR52A5, SLC12A6, SEC22A, ME1, ZNF385B, SNX7, SPG21, PTPRK, PODNL1, CAMK1G, SEMA3D, MYRIP, PREX2, BPTF, CDIN1, ZNF283, COMMD2, GADD45GIP1, GFOD1, ATP2C2, FANCC, NIBAN3, PTGDR, KRAS, DMGDH, CLSTN2, PFKFB2, MASP1, JAKMIP2, XYLT1, ZZEF1, UNC80, RIN3, MYO1E, GRAMD1B, KIF9, BCKDHB, P2RX7, PPP2R5C, CLOCK, CPAMD8, PAX3, GPR137, ALS2CL, KCNH5, CRPPA, CTNNBL1, PRKCE, TENM4, PRLR, SEMA4B, ZNF575, FLVCR2, PCLO, PTPRJ, CPA6, IFIT5, EGLN1, HMGXB4, PDGFD, MAST2, SLC43A2, CAMKK1, SNAP25, TAF4, ATP6V1B2, PPFIBP1, AFAP1L1, PEDS1, BEND6, POLR3D, HSD17B4, MAPK10, HSD17B12, CRB1, PPARGC1A, EPHA6, LAMB3, PDZRN3, SPART, PHLDB2, EEPD1, ITPK1, SSH2, CKAP5, BCL6, ZMYM4, KCNJ5, TPP2, AHI1, LZTS1, OTOS, HNMT, IKZF2, MAP2, RTL6, SOD3, CAMK1D, TTF2, ADAM12, PADI4, VWC2L, TIE1, PAXIP1, MYO9A, NLGN1, ST3GAL4, AARS1, DMRT1, JAKMIP1, KCNIP4, RGMB, ARID2, KIAA1217, TSNARE1, ADGB, ITFG1, SLC7A1, THEMIS, SLC5A11, CLMP, ERP27, SND1, NEDD1, OR10K1, GPC5, LARP4B, RELN, ZNF263, SYT11, KCTD4, MTMR3, CAPN8, SP9, EFCAB6, CFAP299, TTC8, CDH6, ASCC1, MGAT4C, CALR, IMPDH1, STXBP3, CEP20, ZNHIT6, AGAP1, TRPA1, ULK4, RIPK4, FRY, CCDC188, FANK1, CEP43, LRRC49, FYCO1, RAF1, KCNIP1, SLC4A7, SMAD2, CCDC198, ATXN7L3B, GUCY1A2, VGLL4, XPO7, ABL2, RPH3A, CNGA4, KRT32, MACROD1, DYRK1A, RAB36, TGDS, CNTN6, PLPPR1, SLIT3, GPD2, LIPA, IQSEC1, CBX6, DSCAM, SNAP47, KLHDC10, OSBPL10, NOL4, HPSE2, UBE2G1, NRG3, ZNF592, UBE2V1, ATG7, DOCK1, SLC35F3, CALD1, BNC2, PITPNB, ZNF423, RAB12, RNLS, SLC29A3, NFKB1, PIEZO2, MAPKAPK3, TMPRSS12, ERC2, UNC13C, OTX2, RGS7, ARNT2, MTHFS, ITIH5, TNRC6A, ADPGK, CC2D1B, PLCB4, KIF21B, RRAS2, CYB5D2, CCBE1, OMD, CERS6, CSGALNACT1, MFHAS1, CCDC158, PDIA5, PDSS2, NAGLU, ARRDC2, COX7A2, COL14A1, GTF2F2, NDC80, SPTLC3, GRIA1, LRGUK, MRTFB, USH2A, URAD, KLHL1, ABCD2, KRT35, OR4B1, PEX6, MRE11, ARHGEF28, KCND3, MCC, XRRA1, ARHGDIB, SGPP2, GNAQ, ME3, PCDH15, PHF12, P2RX1, KLHL12, CDH7, OR52L1, NDUFS7, VWA3B, ADAM19, METTL9, THBS3, GNAT3, NUP93, MYBL1, TVP23B, NPTXR, GBA1, SERPING1, MOSMO, PALD1, FER, PLXNA1, SCCPDH, PHF24, MYLK3, AHCYL2, ABLIM3, IL17F, PPIH, ASXL3, SPHKAP, PTBP3, KCNK2, FCAR, CARS2, PARD3B, LONP2, GABRB3, UNC5B, SLC9A2, BHMT2, RASSF5, ERBB4, GBA2, CRHR2, SLC9A9, GRPEL2, NRCAM, TMEM176A, LGMN, CHST15, C5, GON4L, STXBP6, PCGF6, FLRT1, TRAPPC12, DNAJB5, ZNF606, AOPEP, RTTN, FOCAD, GAS2, MARK3, MYBBP1A, HYLS1, SPATA16, NEK10, OR2T2, OR52P1, TRPM8, SRGAP2, CNTN4, GNAO1, LPCAT4, SFMBT2, SP5, C1D, CACNA1A, PHYHIP, TMEM71, SPNS3, HMCN2, CDX2, ITLN2, ALDH4A1, NOP10, DPP6, ADCYAP1, MTX1, RPS6KA2, ADAMTS18, OR6N2, DYM, CNIH3, CCDC149, PRKCA, EEA1, ZFAT, SCAF11, PDE3B, AKAP13, ADAMTSL3, SLC40A1, ENOX1, ARHGAP42, MME, GMNC, CEP350, EP400, BTNL2, NTPCR, ZNF710, PGLS, RTEL1, DNAAF5, TASOR, SPTBN4, FYN, CAMKMT, ABTB3, NTRK3, TIGD7, CNTNAP5, FBXW11, TLN2, NFIX, MVB12B, SYNPO, LARS1, ASAP2, NCBP3, ARK2C, PIBF1, SNX33, BOLL, ZFAND3, ZFHX3, CCSER1, RNF144B, CIRBP, MAP3K6, PIK3C2G, ANAPC1, MGAM, ADAP2, LACC1, ULK1, COASY, IPMK, DOP1A, GLDN, ZNF385D, KCNN1, XRCC1, PPP1R1A, ANKFY1, ATP8A2, RMC1, PACRG, CTSO, SMO, CIBAR1, MIDN, MB, NCKIPSD, RAD23A, DPYS, NAV2, BCL2A1, TEX2, IQCK, WDR72, EPS8, PLA2G4A, PROM1, PBX4, NRXN3

Column: 12864_2023_9235_MOESM1_ESM.xlsx-Table-S3-Unnamed_3
Caption: (ncbi.nlm.nih.gov), resulting in a dataset of 171 cattle (Fig. 1A, Additional file 1: Table **S1**)  Additional file 1
Genes (440): ARFRP1, NT5C, SNX33, FOXN3, LYPD4, ANKFY1, LRRC61, SNAI3, CAVIN1, IZUMO1R, IRGC, ARHGEF26, PDZRN3, CCDC141, SPATA2L, GNPNAT1, AKAP13, ZFPM1, SCAMP4, TMEM106A, SLC25A12, CPA4, CDC34, CPA5, AKAP17A, SLC4A10, KMT2D, SGCB, METAP1D, PLAUR, ACYP1, MMD2, CEP162, CPNE7, TEKT1, CNN2, HES1, PALD1, PHLDB3, ATP6V0E2, PEX16, CYBA, FCRLB, RICTOR, OR52L1, KRT32, ZC2HC1C, RMC1, CDK10, LDB2, MXD3, ADAM15, SMTNL2, RALY, PCDH7, OXR1, NDST4, SESTD1, PEDS1, CSNK1A1, LRRC66, UFL1, CC2D1B, PDE5A, NPC1, THUMPD2, GGT6, FSTL4, TMEM259, NTRK2, TRRAP, PHF21A, FANCC, CADM4, CASP1, SIL1, SLC22A8, ZFAT, CHRDL2, JUNB, RPL13, OSBPL6, ECH1, LGMN, REPIN1, KCNA2, OR56A1, ZGPAT, PABPC1, ACTB, ERBB4, FANCA, CFAP20DC, BMP1, CENPU, PRRT4, GABRG1, TUBG2, DKK1, ACVR1, CDH26, TBCK, IPMK, ATP2C2, ADA, CNTNAP1, HOOK3, TMEM176B, SLC25A24, STARD5, MEGF11, SNAI2, CHMP1A, FLVCR2, HNRNPL, DISP3, SLC3A1, FAM120A, IL16, MARCHF4, PREPL, ZNF862, CCDC188, GIMAP7, PKN2, RPS19, PHF2, WNK2, GRIN3B, RGS14, FSCN1, AOC1, DHH, GTF2A1, RHEBL1, UBE2V1, RBM20, RTEL1, XYLT1, TNFAIP8, ARHGEF1, ITFG1, FBXO39, SLA, HSD17B4, CCN5, RAB11FIP4, CRYBG1, EFNA3, STON2, FYB1, IL4R, CHIA, GSX2, ALG6, CCR10, MIMS2, IGSF11, PPA2, OR1M1, TNFRSF8, TRAK1, ETHE1, LEMD3, FIGN, PAPOLB, FCGR2B, CCKAR, KRT36, SEC13, WDR18, ORC4, SLAMF1, SLC16A5, CERS6, ZP2, MVD, ACVR2A, KANK4, PRDM8, DCST1, TFAP2C, SLCO2B1, PLCB4, VWA8, SBK1, RADIL, SHANK2, CPSF6, HECW1, VPS9D1, MATR3, PHKB, DLX2, PIWIL2, SPATA33, ST18, LMAN2, LARP4B, UQCRFS1, LARGE2, ZC3H18, EARS2, ZZEF1, JPT1, PAX3, LMBR1L, COTL1, TG, PHYHIP, SOX17, ERCC6L2, STMN3, UNC5D, DCN, OR52N4, TMEM176A, CD79A, OR52B2, SNUPN, ACSF3, HAT1, PRSS55, TUBA1B, FHIP1B, PDZD9, CHST8, PPM1B, MLH3, R3HDM4, BEST2, PRKAA1, CD48, ANGPTL3, VPS13B, MYLK3, AP3B1, SMYD2, DPEP1, GBP4, CHI3L2, HCN2, PRKAR2B, PTPRO, BBX, KRT35, CASP4, PTPRT, EFNA4, TFCP2L1, RTP4, MASP1, SIN3A, EGR2, CHIC2, DNAJC27, NCOA3, CD79B, H4C3, ACER2, VPS35, AQP7, DLX1, CADM1, MYBBP1A, RANBP1, TMEM158, RIOK3, NLGN1, FDPS, PTBP3, CASZ1, LTBP2, RAB11A, UBE2G1, GMEB2, TRPM8, MOSMO, PRKAG2, POLRMT, CDH15, SLC22A31, PRKCB, SPG7, EXOC4, CCDC102B, RBM28, OR52W1, RNF169, ATXN7L3B, RPL37, CYP2S1, ORC1, HOOK2, MACIR, FCRLA, OR8K5, NMUR1, SMURF1, RYR3, SLC35B4, PTPN14, AURKA, EIF2B2, ITGB3BP, ACSL1, PLEKHG7, CYP39A1, LYZL1, CYLC2, ALDH6A1, ORC6, LMO7, NPY, CACNA1A, EZH1, ZFYVE9, CAMKMT, SPART, KLHDC10, PRIM2, HS6ST3, GET3, CRISPLD1, UQCRC2, MYO3B, MYO5B, EPS8, SNTG1, KRT15, LGALS4, PLEKHH3, NFX1, SLC5A12, LRRC7, MC3R, ITPRID2, PTPRJ, ZBTB7B, GIMAP5, CRACR2A, NFIX, PBX4, KSR1, STYX, FBN1, XRCC1, ATG5, SMARCA2, KLHL36, GLDN, TBC1D16, ELF1, PMP22, PTPRK, NDUFAB1, PRKRA, BTBD2, MAN2C1, GPT2, RNF170, ANKRD11, SDR42E1, PRIMPOL, LSAMP, RARRES2, RIN3, PRDX2, PPIP5K2, NRXN3, DNAH3, NAPEPLD, ZDHHC8, RGS13, LYZ, EFNA1, ADCY3, HSD17B2, CAMTA1, KISS1R, ATP2B2, RAB24, GNAT3, TNFRSF6B, RUSC1, ADCY2, INPP1, LBX1, PRKAA2, PRELID1, IMPDH1, DMRTC2, CYBRD1, ANO3, PMVK, CDH18, PTK6, SCN4A, COL14A1, PCBD2, HCN3, RNASEH2A, ADO, POLR3D, CNGA4, FBXL18, AREG, PIEZO1, ATP1B3, XAF1, ABCC12, TCF25, LRRC40, CPA1, MSR1, PPDPFL, DOCK7, BSG, CYP2B6, DHX36, GZMM, KCTD12, TXNDC15, UBFD1, FBXW11, CCNA1, DLST, FNDC11, C1D, SLC25A27, LIN52, MAP7, HIBCH, SATB2, TRPC3, SNAP47, GRB14, LDAF1, NFATC2, RPS6KL1

Column: 12864_2023_9235_MOESM1_ESM.xlsx-Table-S4-Unnamed_3
Caption: (ncbi.nlm.nih.gov), resulting in a dataset of 171 cattle (Fig. 1A, Additional file 1: Table **S1**)  Additional file 1
Genes (376): UBE2G1, CLEC11A, MTRF1, LEMD3, FBXO15, PLCE1, NMUR1, CAV2, PDE5A, OSBPL7, KDM5B, STK10, PDE6H, IL24, CCDC27, NTPCR, LMO7, RICTOR, KIF16B, NPY, LMLN, GBA1, TCTN2, WRAP73, PRDM1, SLC25A27, PDZRN3, ARFGEF1, DDX55, IL20, ACP4, GNB2, KLF16, MAP3K20, BTBD2, CARMIL2, SOWAHA, THBS3, HDAC9, CAMTA1, DYM, ATP6V0A2, POP7, AKAP8L, TMEM106A, SLC7A1, PLEKHG4, CC2D1B, BRI3BP, TEKT1, BICC1, LRCH4, MYO3B, FSCN1, PLEKHG7, USH2A, LUM, ITGB8, SNUPN, TJP3, OXR1, PRKG1, SMIM1, ZBTB46, TRPM8, SHC4, KIF9, SLC9A5, SNX33, UBFD1, ZC2HC1C, EPSTI1, RUSC1, DOCK1, PPDPF, SLC38A2, ZBTB7C, ATP6V1B2, B3GNT6, MAP7, FBXL18, MME, TSNARE1, LTBP2, NOX4, HSPBAP1, PEDS1, CSH2, OR56A1, SLC35F3, TIMM21, SLC2A4RG, PRIM2, GFOD2, SMTNL2, TNRC18, XAF1, ATG5, OPCML, CD93, WNK2, CCDC92, PHOX2A, GPR180, ZBTB7B, EEF1A2, ANO3, PHKB, UBE2V1, PARD6A, FIGN, EIF2B2, NPY1R, CSPG4, MATK, ADCY2, AREL1, GJD2, LRP1B, SLIT3, STAU2, DENND4C, GRAMD1B, ARL4D, WSB1, DLG2, TRPC7, ZZEF1, KCTD19, PTPRR, CPA6, HDDC3, ARNT, SORCS1, PTBP3, SULF2, ANKFY1, CIMAP1C, SCAMP4, MTX1, CTH, PTGDR, SHROOM1, OXGR1, GPC6, MRPS11, VWA8, ADAM15, STMN3, KRTCAP2, DAAM2, KCNK5, APBA3, OPRM1, EP400, MEGF11, SAP25, CRIPTO, ARHGDIB, TMEM131L, TFR2, MTNR1B, ELF1, AKAP13, DBNL, PLEKHO2, MAN2A2, SHANK1, HS6ST3, CCDC188, RAP2B, PTK6, ERP27, OR52L1, VPS39, RBAK, CSNK1G2, RAB11FIP1, UBIAD1, PKN2, TBX21, CLK2, TMEM209, HPSE2, GTF2H3, CUX1, THBD, AKAP8, CLSTN2, NLGN1, MYO9A, CADM1, PCDH10, CRHR2, GIGYF1, PTPRJ, SCAF11, STOX2, TPRG1L, ARFRP1, GDF9, CDH18, RIOK3, PCNX2, WFIKKN2, EFNA4, HCN3, ASH1L, OTX2, CPA5, UNC80, ITFG1, TMEM87A, ONECUT1, ZDHHC1, KERA, RAX2, SIN3A, CPA1, WDR41, MRPL54, ACTL6B, SSBP3, ARID2, CYB5D2, ACER2, CCSER1, SLC49A4, SLC24A2, GON4L, ACTB, ACYP1, PRKAA2, KLHL18, RFLNA, TGDS, HEMK1, EFNA3, GARS1, MAPKAPK3, GANC, DKK1, PRKCB, AGFG2, MAP4K5, HOMER1, CTSK, UBE2D4, PEX16, PMP2, WBP4, LEAP2, CRYBG1, TP73, MUC1, UQCRQ, DNAH10, TRIM46, TMIE, PPIP5K2, PGF, CTSS, MBNL2, SEC22A, PIP5K1C, CRISPLD1, HIPK1, GRM1, ADRB3, HIBCH, EXOC4, USP6NL, UBC, SPNS3, WDR70, KSR1, PGAM2, TMEM132B, NCOR2, RC3H1, SCUBE3, GOT1L1, EPO, TMEM208, TLR5, ADGRB3, PIBF1, CAPN5, PALD1, TPPP3, SCAMP3, DHX37, PKLR, NFASC, PLCB4, IGSF11, CLYBL, LARP4B, DTWD2, ARID1B, ENTREP3, EMSY, EARS2, GABRB3, IPMK, SLC35B4, NCAM1, TRPC3, MLH3, LARGE2, BFSP2, ERBB4, NAV2, CPA4, NPC1, PTPRT, GLDN, LZTS1, NCOA3, CNKSR3, RANBP1, KLHDC10, GNAT3, TG, AP3B1, THADA, MOSPD3, RAB11FIP4, MSTO1, SLC5A12, OR4X2, CALD1, ATL1, EFNA1, SPART, MYO18A, PUS1, UFL1, PAX3, RMC1, ADAMTS2, GTF2B, ZNF76, NDUFAB1, DCST1, ENKD1, CCNA1, GMEB2, RAB11A, DAP3, PDIA5, SLA, ALS2CL, SLC9A9, GRIK1, EIF2B1, OR4B1, BTBD7, UNC45A, SRMS, PCOLCE, PHLDB2, HSD11B2, TNFRSF6B, ULK4, MAN2C1, DET1, ATP6V0D1, PHF21A, INPP1, SCARB1, CTCF, PDX1, CCN5, CYP19A1, SLC25A24

Column: 12864_2023_9235_MOESM1_ESM.xlsx-Table-S7-Unnamed_3
Caption: (ncbi.nlm.nih.gov), resulting in a dataset of 171 cattle (Fig. 1A, Additional file 1: Table **S1**)  Additional file 1
Genes (332): SPINK5, TNFRSF6B, SPATA2L, DENND4C, SLC71A2, DLC1, OLFM3, DENND1A, KANK4, TMEM176A, LMF1, FHIT, CTIF, PLEKHM1, GUCY2D, PHF2, TRIM71, FNDC11, SPNS2, PAPOLA, DENND2A, CFTR, PHF21B, WDR25, CAMK1D, AFF3, AADAT, PHOX2A, PCLO, ANKFN1, PLCH1, NFATC2, GRB10, SDK1, ZNF518A, TRAK1, ARMC10, GPC6, ZFAND5, CERS6, ASB18, CCDC149, ATG5, CFAP43, HPSE2, ARF4, RHNO1, NCOR2, TCP11L2, JHY, CACNB4, DDR2, SMARCA2, POU6F2, SRMS, NFIA, CLVS1, LRRC7, FRMD6, FSTL4, NPAT, FAM184A, SV2B, GRK5, RSL24D1, PALLD, FAM174A, MIDEAS, MAEL, CUX1, PTPDC1, STK36, PLEKHH2, CSH2, PGAP4, RASAL2, LYZL1, ITPRID1, GNPTAB, CSNK1A1, HSPBP1, CACNA1A, DNAH12, ZDHHC13, WDR64, NCAPG, STMN3, MND1, PCDH10, ORC4, OMD, NCAM2, GRIP2, RIN2, KCNIP4, OTOP1, DHX57, NFIC, PIEZO1, ABCC12, WDR47, TNNI3K, NVL, PCSK2, TRPC3, DNM3, PRRT1B, GNB4, DPY30, PPP1R14C, KIN, SESTD1, NLGN1, LARS2, GABRB3, PTPRM, RPGRIP1L, FBXL18, WFDC1, JAKMIP2, LNX2, SLC25A24, TCF15, GLOD4, PPA2, IL21R, TCTN2, VPS13D, TRPC4AP, MKKS, NCKAP5, KLHDC10, TTC28, GSTZ1, TBC1D20, CENPP, NOX4, EFNA3, PGBD5, SLC5A11, NBAS, PRPF38B, TMEM132B, TTLL4, ADARB1, MSRA, RBM33, NUDT3, FDPS, TBX4, GABRA5, PTK2, UNC13A, OPA1, FER, ODAD3, LEF1, DNAH11, PACRG, ANGPT2, COL8A1, RBM20, USP6NL, ARHGEF28, RNF115, PRKCSH, CTH, ALDOB, FGF12, SPMIP9, CRTC3, PPP1R21, CADM2, SLC25A26, BLNK, TRPM8, ERCC5, F2RL1, MED7, GALNT11, ADAMTS2, MYH11, CNOT12, PTPRK, PDE10A, MYRIP, LRP4, ZHX3, RSPO4, ZNRF3, RNF144B, NOB1, MYO5B, PDZRN3, NCOA1, STOML1, CCDC18, RFLNA, SPTLC1, MLLT3, AP3B1, ABCA12, POLR3B, GTF2H3, CLYBL, AAR2, GAS2, HMCN1, DCPS, NTRK2, SNX31, PLA2G4A, NSMCE2, DSG1, ARFRP1, TSPAN12, PALD1, SPATA16, WWC2, VPS13B, MCPH1, BANP, ARID2, CADM1, ELF1, STARD13, ZFYVE9, ABHD17A, SLC25A27, KIAA1549L, SHANK2, DYNC2I1, SMTNL2, DNAH10, IGSF5, ROR1, AACS, EIF3CL, KDM5B, ASAP2, ANO10, FOXN3, RASSF9, HOMER1, FCRLA, INPPL1, CELF4, PARP1, MAT1A, SFI1, ALDH3A2, UCHL3, ANKRD1, VPS53, ARL4D, MYO5A, CNOT9, RORB, SIN3A, PCGF3, BANK1, ZFP64, ITFG1, RABGEF1, ATP6V0E2, DOCK3, PSD4, HDAC4, MEI1, PUS1, DCAF16, MEIS2, MGAT5B, SHROOM3, PALM2AKAP2, PML, KCND2, CHST9, LMLN, STIM2, EPB41L1, ARPC2, CACNA1B, PLEKHG7, TMEM117, MACF1, HSD17B3, ECH1, HS6ST3, PELI2, GDF5, CRISP3, CLIC5, THEMIS, DENND3, LOXL2, RB1CC1, KCNK2, MERTK, AMBRA1, MYBBP1A, PPARGC1A, CCNA1, EFR3A, LARP4B, PLEKHH1, MACIR, WNT7B, HS2ST1, EXT2, RHPN1, TPST1, ACBD6, COL5A2, BBX, MTFMT, PPFIA2, USO1, NUPR1, TXNDC8, NDRG2, LTBP1, LIN52, CA10, PHKB, SCG5, VWA3B, CCDC102B, PPDPFL, ATP9A, OSGIN1, SMOC1
